Source: Rummagene, which extracts columns of genes from supplementary tables. Genes are given as human symbols even where the study used another organism, and not in the table's order.

Genes (4): EXOSC10, EXOSC2, EXOSC8, EXOSC9
Column: CAM4-8-3793-s004.docx-2-Patient_number
Caption: analyzed on 2% agarose gels. For a complete list of primer sequences see Table **S1**  Click here for additional data file

Paper: PMC6639172
